Paper: PMC7431982
Source: Rummagene, which extracts columns of genes from supplementary tables. Genes are given as human symbols even where the study used another organism, and not in the table's order.

Column: fgene-11-00824.nxml--Nearby_genes
Caption: were distributed at various genes and were not in linkage disequilibrium as presented in **Table 1**  Characteristics of 8 genetic variants in serum calcium and PD GWAS datasetsGCKRDGKDCASRGATA3DGKH/KIAA0564CYP24A1CARSVKORC1L1
Genes (7): CYP24A1, DGKD, GCKR, GATA3, CARS1, CASR, VKORC1L1
